Paper: PMC8071225
Gene lists read by software from the paper's tables and supplementary files (Rummagene). Names were converted to human gene symbols, whatever the organism studied; row order is not kept.

Column: healthcare-09-00468.nxml--Unnamed_0
Caption: **Table 5**  Long- and short-run analysisConstantMPRMINMAPINTMATMENNactINF
Genes (5): CBLIF ELL INTU PGRMC1 SGSM3
